Paper: PMC5698953
Source: Rummagene, which extracts columns of genes from supplementary tables. Genes are given as human symbols even where the study used another organism, and not in the table's order.

Column: 12864_2017_4304_MOESM4_ESM.xlsx-TableS3-Unnamed_1
Caption: To identify genes that show age-regulated expression in photoreceptors, we affinity-enriched Rh1-Gal**4**  Age-regulated genes in photoreceptor neurons. (XLSX 121 kb)
Genes (8): C2 C7 C9 C4A C12orf57 C5 C6 C3
